Paper: PMC11874305
Gene lists read by software from the paper's tables and supplementary files (Rummagene). Names were converted to human gene symbols, whatever the organism studied; row order is not kept.

Column: gutjnl-74-2-s001.docx-2-Name
Genes (7): CD4, CD8A, FAP, ITGB1, NT5E, PDPN, THY1

Column: gutjnl-74-2-s001.docx-3-Gene_name
Genes (17): CCL11, CCL13, CCL2, CCL3, CCL5, CCL7, CXCL16, TLR1, TLR10, TLR2, TLR3, TLR4, TLR5, TLR6, TLR7, TLR8, TLR9
